Paper: PMC4741615 (part 1 of 3)
Source: Rummagene, which extracts columns of genes from supplementary tables. Genes are given as human symbols even where the study used another organism, and not in the table's order.

Column: oncotarget-06-31413-s002.xlsx-1_NT_EVs-Gene_names
Caption: proteins from NT EVs, siCLIC1 EVs and CLIC1 FLAG EVs, respectively (Fig. S10A and **Supplementary Table 1**)
Genes (2482): A2M, AACS, AARS1, AARS2, AARSD1, ABCA1, ABCB6, ABCC1, ABCC4, ABCE1, ABCF1, ABCF2, ABCF3, ABHD10, ABHD14B, ABI1, ABI2, ABI3BP, ABR, ACACA, ACAD9, ACADM, ACADS, ACADSB, ACADVL, ACLY, ACO2, ACOT13, ACOT7, ACOT9, ACP1, ACP2, ACSL1, ACSL3, ACSL4, ACTG1, ACTL6A, ACTN1, ACTN4, ACTR10, ACTR1B, ACTR2, ACTR3, ACVR1, ACYP1, ADAM10, ADAM12, ADAM15, ADAM17, ADAM22, ADAM23, ADAM9, ADAMTS5, ADAMTSL1, ADCY7, ADCY8, ADD1, ADD3, ADGRF4, ADGRG1, ADGRL1, ADH5, ADI1, ADK, ADRA1B, ADRM1, ADSL, ADSS2, AFDN, AFG2A, AFG2B, AGAP3, AGL, AGRN, AHCY, AHCYL1, AHCYL2, AHNAK, AHNAK2, AHSA1, AIDA, AIFM2, AIMP1, AIMP2, AIP, AK1, AK4, AKAP12, AKAP9, AKR1A1, AKR1B1, AKR1C2, AKR1D1, AKR7A2, AKT1, ALAD, ALCAM, ALDH16A1, ALDH18A1, ALDH1A3, ALDH1B1, ALDH1L1, ALDH1L2, ALDH2, ALDH3B1, ALDH6A1, ALDH9A1, ALDOA, ALDOC, ALK, AMPD2, ANGPTL2, ANGPTL4, ANKFY1, ANKIB1, ANKRD50, ANO6, ANTXR1, ANTXR2, ANXA1, ANXA11, ANXA4, ANXA5, ANXA7, AP1B1, AP1G1, AP1M1, AP1S1, AP2A1, AP2A2, AP2B1, AP2M1, AP2S1, AP3B1, AP3D1, AP3M1, AP3S1, AP5Z1, APEH, APH1A, APMAP, APOB, APOBEC3C, APOE, APOL2, APP, APPL2, APRT, AQR, ARAF, ARCN1, ARF4, ARF5, ARF6, ARFGEF1, ARFGEF2, ARFIP1, ARFIP2, ARFRP1, ARHGAP1, ARHGAP17, ARHGAP22, ARHGAP35, ARHGDIA, ARHGEF1, ARHGEF10, ARHGEF2, ARHGEF40, ARL1, ARL13B, ARL15, ARL2, ARL3, ARL6, ARL6IP5, ARL8A, ARL8B, ARMC9, ARMCX3, ARPC1A, ARPC1B, ARPC2, ARPC3, ARPC5, ARPC5L, ARRDC1, ASCC3, ASL, ASNS, ASS1, ATG3, ATG5, ATG7, ATIC, ATL3, ATOX1, ATP11B, ATP11C, ATP12A, ATP13A3, ATP1A1, ATP1B1, ATP1B3, ATP2B1, ATP2B3, ATP2B4, ATP5F1A, ATP5F1B, ATP6AP2, ATP6V0A1, ATP6V0D1, ATP6V1A, ATP6V1B2, ATP6V1E1, ATP6V1G1, ATP6V1H, ATP7A, ATP9A, ATR, ATRN, ATXN2, ATXN2L, AXL, B2M, B3GAT3, B4GALT1, B4GALT4, BABAM1, BACE2, BAG2, BAG3, BAG5, BAIAP2, BANF1, BASP1, BAX, BCAP31, BCHE, BCL2L12, BDH2, BDKRB1, BDKRB2, BID, BIRC6, BLK, BLMH, BLVRA, BLVRB, BMERB1, BMP1, BMPR2, BOLA2, BPGM, BPNT1, BPNT2, BRIX1, BRK1, BSG, BST2, BTAF1, BTN2A1, BTN3A1, BTN3A2, BTN3A3, BUB3, BYSL, BZW1, C12orf57, C1QTNF3, C1R, C1S, C1orf21, C2CD5, C3, C5AR1, CA12, CA9, CAB39, CACNA1D, CACNA2D1, CACNG8, CACYBP, CAD, CADM1, CALD1, CALU, CAMK2D, CAND1, CANX, CAP1, CAPG, CAPN1, CAPN2, CAPN5, CAPN7, CAPNS1, CAPZA1, CAPZA2, CAPZB, CARHSP1, CARM1, CARS1, CARS2, CASK, CASP3, CASP6, CAST, CAT, CAV1, CAVIN1, CAVIN3, CBR1, CBR3, CC2D1A, CC2D1B, CCAR2, CCDC93, CCHCR1, CCM2, CCNY, CCNYL1, CCR1, CCRL2, CCT2, CCT3, CCT4, CCT5, CCT6A, CCT7, CCT8, CD109, CD151, CD276, CD2AP, CD33, CD44, CD46, CD47, CD53, CD58, CD59, CD63, CD70, CD74, CD81, CD82, CD9, CD99, CD99L2, CDC23, CDC37, CDC42, CDC42BPA, CDC42BPB, CDC50A, CDH11, CDH13, CDH2, CDH4, CDK1, CDK4, CDK5, CDK5RAP3, CDK9, CELF1, CEMIP, CEMIP2, CEP55, CFB, CFH, CFL1, CFL2, CHI3L1, CHIC2, CHM, CHMP1A, CHMP1B, CHMP2A, CHMP2B, CHMP3, CHMP4B, CHMP5, CHMP6, CHPF2, CHUK, CKAP5, CLCN3, CLCN7, CLDN12, CLDND1, CLEC11A, CLIC1, CLIC4, CLINT1, CLMP, CLPP, CLPX, CLSTN1, CLTA, CLTC, CLU, CMAS, CMPK1, CMTM6, CNDP2, CNNM3, CNNM4, CNOT1, CNOT10, CNOT12, CNOT3, CNOT7, CNOT9, CNP, CNRIP1, COASY, COG1, COG2, COG3, COG4, COG5, COG6, COG7, COG8, COL12A1, COL1A2, COL5A1, COL6A1, COL6A2, COL6A3, COL7A1, COLGALT1, COMMD2, COMMD3, COMMD4, COMMD7, COMT, COPA, COPB1, COPB2, COPE, COPG1, COPG2, COPS2, COPS3, COPS4, COPS5, COPS6, COPS7A, COPS8, COPZ1, COQ5, CORO1B, CORO1C, CORO2B, COTL1, CPD, CPM, CPNE1, CPNE2, CPNE3, CPNE8, CPQ, CPSF7, CPT2, CRABP2, CRKL, CRTAP, CRYZ, CS, CSDE1, CSE1L, CSF2RA, CSF3, CSK, CSMD2, CSNK1A1, CSNK1G1, CSNK1G2, CSNK1G3, CSNK2A1, CSPG4, CSRP1, CST3, CSTB, CTBP1, CTBP2, CTDSP1, CTH, CTNNA1, CTNNA2, CTNNAL1, CTNNB1, CTNND1, CTPS1, CTSA, CTSB, CTSC, CTSD, CTSF, CTTN, CUL1, CUL2, CUL3, CUL4A, CUL4B, CUL5, CXADR, CXorf38, CYB5B, CYB5R3, CYBRD1, CYFIP1, CYFIP2, CYRIB, CYSTM1, DAAM1, DAB2, DAG1, DAGLB, DBI, DBNL, DCBLD2, DCC, DCD, DCHS2, DCTD, DCTN2, DCTN3, DCTN4, DCUN1D3, DCXR, DDAH1, DDAH2, DDB1, DDR2, DDX1, DDX17, DDX21, DDX41, DDX46, DDX5, DDX6, DECR1, DENR, DERA, DHRS7, DHX15, DHX16, DHX30, DHX9, DIABLO, DIAPH1, DIAPH2, DIP2A, DIP2B, DIP2C, DIS3, DISP1, DKC1, DLG1, DLG3, DLG5, DLST, DNAAF5, DNAH8, DNAJA1, DNAJA2, DNAJB1, DNAJB11, DNAJB2, DNAJB4, DNAJB6, DNAJC13, DNAJC5, DNAJC7, DNAJC9, DNASE1L1, DNM1, DNM1L, DNM2, DNPEP, DOCK1, DOCK11, DOCK5, DOCK7, DOCK9, DPP3, DPP4, DPP9, DPYSL2, DPYSL3, DRG1, DRG2, DSG2, DST, DSTN, DTNA, DTYMK, DUS3L, DUSP3, DYNC1H1, DYNC1I2, DYNC1LI1, DYNC1LI2, DYNLL1, DYNLT3, EBNA1BP2, ECE1, ECH1, ECM1, ECPAS, EDC4, EDF1, EDIL3, EDNRA, EEF1B2, EEF1D, EEF1E1, EEF1G, EEF2, EEFSEC, EFEMP2, EFHB, EFNA5, EFNB1, EFNB2, EFR3A, EFR3B, EFTUD2, EGFR, EHBP1, EHBP1L1, EHD1, EHD2, EHD3, EHD4, EIF2A, EIF2AK2, EIF2B1, EIF2B2, EIF2B4, EIF2B5, EIF2S1, EIF2S2, EIF3A, EIF3B, EIF3D, EIF3E, EIF3F, EIF3I, EIF3K, EIF3M, EIF4A1, EIF4A3, EIF4E, EIF4G1, EIF4G2, EIF4G3, EIF4H, EIF5, EIF5B, EIF6, ELAVL1, ELMO1, ELOB, ELOC, ELP1, ELP2, ELP3, EMD, EMG1, ENAH, ENG, ENO1, ENO2, ENPP1, EPB41, EPB41L1, EPB41L2, EPB41L4B, EPB41L5, EPHA2, EPHA4, EPHA5, EPHB1, EPHB2, EPHB4, EPHX1, EPN2, EPN3, EPRS1, EPS15L1, ERAP1, ERAP2, ERBIN, ERCC2, EREG, ERGIC1, ERGIC2, ERGIC3, ERH, ERP44, ESD, ESYT1, ESYT2, ETF1, ETFA, ETFB, ETHE1, EVA1A, EVA1B, EVI2B, EXOC1, EXOC2, EXOC3, EXOC4, EXOC5, EXOC6B, EXOC7, EXOC8, EXOSC10, EXOSC4, EXOSC6, EXT1, EXT2, EXTL2, EZR, F11R, F2R, F2RL1, F3, FAHD2A, FAM120A, FAM120C, FAM168A, FAM171A1, FAM234A, FAM3C, FAM91A1, FAP, FARP1, FARP2, FARSA, FARSB, FAS, FASN, FASTKD4, FAT1, FAT4, FBL, FBLN1, FBLN2, FBN1, FBXL20, FBXO22, FBXW11, FDPS, FDXR, FEN1, FERMT2, FERMT3, FH, FHL1, FHOD1, FIBP, FIG4, FIS1, FJX1, FKBP10, FKBP4, FLII, FLNA, FLNB, FLNC, FLOT1, FLOT2, FLRT2, FLVCR1, FMNL2, FMNL3, FMOD, FN1, FN3KRP, FPGT, FRMD8, FSCN1, FSTL1, FTH1, FUBP3, FUCA2, FUS, FXR1, FXR2, FYN, FZD2, FZD6, G3BP1, G3BP2, G6PD, GABARAP, GABARAPL1, GABARAPL2, GAK, GALE, GALK1, GALM, GALNT2, GANAB, GAP43, GAPDH, GAPVD1, GAR1, GART, GBA1, GBE1, GBF1, GCDH, GCLM, GCN1, GDF15, GDI1, GDI2, GET3, GET4, GFM1, GFPT1, GFPT2, GFUS, GGCT, GGH, GGT5, GGT7, GIGYF2, GIPC1, GIT1, GIT2, GJA1, GLA, GLB1, GLG1, GLIPR1, GLIPR2, GLO1, GLOD4, GLRX, GLRX3, GLTP, GMDS, GMFB, GMPPA, GMPPB, GMPS, GNA11, GNA12, GNA13, GNAI1, GNAI2, GNAI3, GNAQ, GNAS, GNB1, GNB2, GNB4, GNE, GNG10, GNG11, GNG12, GNG2, GNG5, GNPDA1, GNPDA2, GNS, GOLGA2, GOLGA7, GOLM1, GOLPH3, GOLT1B, GORASP2, GOSR1, GOT1, GPC1, GPC6, GPHN, GPI, GPR107, GPR108, GPR176, GPR39, GPR68, GPRIN1, GPS1, GPX1, GPX4, GRB10, GRB2, GRHPR, GRIP1, GRIPAP1, GRK5, GRK6, GSDMD, GSDME, GSK3A, GSN, GSPT1, GSPT2, GSS, GSTM1, GSTM2, GSTO1, GSTP1, GSTZ1, GTF2I, GTPBP2, GYG1, GYS1, H1-0, H1-1, H1-10, H1-2, H1-3, H1-4, H1-5, H2AC21, H2AX, H3-3A, H3-7, H3C15, H4C1, HADH, HADHA, HADHB, HAGH, HAPLN3, HARS1, HAX1, HBS1L, HDAC2, HDAC6, HDLBP, HEBP1, HECTD3, HEG1, HELZ2, HERC1, HERC2, HERC4, HEXA, HEXB, HGF, HGS, HINT1, HINT3, HK1, HK2, HLA-A, HLA-B, HLA-C, HLA-DPB1, HLA-DRA, HLA-DRB1, HLA-F, HMCN1, HMGA1, HMGCL, HMGCS1, HNRNPA0, HNRNPA2B1, HNRNPA3, HNRNPC, HNRNPD, HNRNPDL, HNRNPF, HNRNPH1, HNRNPH2, HNRNPH3, HNRNPK, HNRNPL, HNRNPLL, HNRNPM, HNRNPR, HNRNPU, HNRNPUL1, HPRT1, HRAS, HRH1, HSBP1, HSD17B10, HSD17B11, HSP90AA1, HSP90AB1, HSP90B1, HSPA13, HSPA2, HSPA4, HSPA4L, HSPA5, HSPA8, HSPA9, HSPB1, HSPB8, HSPD1, HSPE1, HSPG2, HSPH1, HTRA1, HTT, HUWE1, HYCC1, HYOU1, IARS1, IARS2, ICAM1, IDE, IDH1, IDH3A, IDH3B, IDH3G, IFI16, IFNAR1, IFNGR1, IFT27, IGF1R, IGF2BP2, IGF2BP3, IGF2R, IGFALS, IGFBP3, IGSF3, IGSF8, IKBKB, IKBKG, IL10RB, IL13RA1, IL13RA2, IL17RA, IL18R1, IL1RAP, IL6, IL6ST, ILF2, ILF3, ILK, IMPDH2, INF2, INHBE, INPP5A, INSR, INTS3, IPO11, IPO4, IPO5, IPO7, IPO8, IPO9, IQGAP1, IQGAP3, IRAK1, IRGQ, ISG15, ISOC2, IST1, ITCH, ITFG1, ITGA1, ITGA2, ITGA3, ITGA4, ITGA5, ITGA7, ITGAV, ITGB1, ITGB1BP1, ITGB3, ITGB5, ITM2B, ITM2C, ITPA, IVD, JAK1, JAK2, JAM2, JAM3, JOSD1, KANK2, KARS1, KCMF1, KCNMA1, KCNN4, KHDRBS1, KHSRP, KIAA0319L, KIDINS220, KIF13B, KIF23, KIF2A, KIF3A, KIF5B, KIF5C, KIFBP, KIRREL1, KLC1, KLC2, KLHL4, KMT2A, KPNA1, KPNA2, KPNA3, KPNA4, KPNB1, KRAS, KRIT1, KYNU, L3HYPDH, LAMA4, LAMA5, LAMB1, LAMB2, LAMC1, LAMP1, LAMP2, LAMTOR1, LAMTOR2, LAMTOR5, LANCL1, LANCL2, LAP3, LAPTM4A, LARP1, LARP7, LARS1, LASP1, LCMT1, LDHA, LDHB, LDLR, LDLRAP1, LGALS1, LGALS3, LGALS3BP, LGALS8, LHFPL2, LIMS1, LIN7C, LIPA, LLGL1, LMAN1, LMAN2, LMNA, LNPEP, LONP1, LOX, LOXL1, LOXL2, LPAR1, LRIG1, LRP1, LRP8, LRPAP1, LRPPRC, LRRC1, LRRC15, LRRC40, LRRC47, LRRC57, LRRC59, LRRC7, LRRC8A, LRRC8E, LRRN4CL, LRSAM1, LSM6, LSS, LTBP1, LTN1, LUC7L2, LYN, LYPLA1, LYPLA2, M6PR, MACROH2A1, MAGEA1, MAGEC1, MAGED2, MAMDC2, MAN1A1, MAN2A1, MAN2B1, MAN2C1, MANBA, MAP1A, MAP1B, MAP1S, MAP2K1, MAP2K2, MAP2K4, MAP3K20, MAP4, MAPK1, MAPK3, MAPK7, MAPKAP1, MAPKAPK2, MAPRE1, MAPRE2, MARCKS, MARCKSL1, MARK2, MAT2A, MAT2B, MATR3, MBLAC2, MCAM, MCC, MCM2, MCM3, MCM5, MCM6, MCM7, MCTS1, MDH1, MDH2, ME2, MEAK7, MEGF8, MET, METRNL, MFAP2, MFAP4, MFGE8, MFSD2A, MGAT1, MGLL, MICA, MICAL1, MICALL1, MIEN1, MIF, MINDY1, MINK1, MITD1, MKRN2, MLF2, MLST8, MME, MMP14, MMP2, MMP3, MMS19, MOB3A, MOB3C, MOCOS, MOCS3, MON2, MOV10, MOXD1, MPP1, MPP2, MPST, MPZL1, MRC2, MROH1, MRPL13, MRPL19, MRPL39, MRPL45, MRPL46, MRTO4, MSH2, MSN, MSRA, MSTO1, MTA2, MTHFD1, MTHFD1L, MTHFD2, MTOR, MTPN, MVB12A, MVB12B, MVD, MVK, MVP, MYADM, MYBBP1A, MYCBP2, MYEF2, MYG1, MYH9, MYL6, MYLK, MYO10, MYO1B, MYO1C, MYO1D, MYO1E, MYO5A, MYO6, MYO9B, MYOF, NAA15, NAA35, NAA50, NACA, NADK2, NAE1, NAGK, NAGLU, NAMPT, NANS, NAP1L1, NAPA, NAPG, NARS1, NAT1, NCAM1, NCAM2, NCAPD2, NCAPG, NCBP1, NCDN, NCK1, NCKAP1, NCS1, NCSTN, NDRG1, NDRG3, NDUFV1, NECTIN2, NECTIN3, NEDD4, NEDD4L, NEGR1, NEK9, NEO1, NEU1, NF1, NF2, NFASC, NFKB2, NHERF1, NHS, NIBAN1, NIBAN2, NID2, NIF3L1, NIPSNAP1, NIPSNAP2, NIT2, NLGN2, NME1, NMT1, NNMT, NOB1, NOC4L, NOL6, NONO, NOP2, NOP56, NOP58, NOTCH1, NOTCH2, NOTCH3, NPC1, NPLOC4, NPM1, NPR2, NPTN, NQO1, NRAS, NRG1, NRP1, NRP2, NSDHL, NSF, NSFL1C, NSUN2, NT5DC2, NT5E, NTMT1, NTNG1, NUCB1, NUDC, NUDT21, NUDT5, NUMB, NUMBL, NUP205, NUP43, NUP93, NUTF2, NXF1, OAF, OAS3, OAT, OBSCN, OCRL, OGA, OGFR, OGT, OLA1, OPA1, OSBP, OSBPL11, OSTF1, OTUB1, OXCT1, OXSR1, P2RX7, P3H1, P4HA1, P4HA2, P4HB, PA2G4, PABPC4, PACS1, PACSIN2, PACSIN3, PAFAH1B1, PAFAH1B2, PAFAH1B3, PAG1, PAICS, PAK2, PAK4, PALM2AKAP2, PALS1, PAM, PAMR1, PANK4, PANX1, PAPPA, PAPPA2, PAPSS1, PAPSS2, PARK7, PARN, PARP4, PARVA, PARVB, PATL1, PC, PCBP1, PCBP2, PCDH1, PCDH7, PCDH9, PCDHB16, PCDHB2, PCDHGC3, PCID2, PCK2, PCM1, PCMT1, PCNA, PCOLCE, PCOLCE2, PCSK1, PCYOX1, PCYT1A, PCYT2, PDAP1, PDCD10, PDCD1LG2, PDCD5, PDCD6, PDCD6IP, PDE8A, PDGFC, PDGFRB, PDHA1, PDHB, PDIA3, PDIA4, PDIA6, PDLIM1, PDLIM5, PDPR, PDXDC1, PDXK, PEA15, PEBP1, PEF1, PELO, PEPD, PES1, PFAS, PFDN1, PFDN2, PFDN5, PFDN6, PFKL, PFKM, PFKP, PFN1, PFN2, PGAM1, PGAM5, PGD, PGK1, PGLS, PGM1, PGM3, PGPEP1, PGRMC1, PGRMC2, PHACTR4, PHGDH, PHKA2, PHKB, PHLDA1, PHLDA2, PHLDA3, PHPT1, PI4K2A, PI4KA, PICALM, PIK3C2A, PIK3R4, PIN4, PIP4K2A, PIP4K2B, PIP4K2C, PIP5K1A, PIP5K1C, PIR, PITPNA, PITPNB, PITRM1, PKD1, PKM, PKP4, PLAA, PLAU, PLAUR, PLBD2, PLCB1, PLCB3, PLCD1, PLCD3, PLD1, PLD2, PLD3, PLEC, PLEKHB2, PLEKHF1, PLEKHO1, PLEKHO2, PLIN3, PLOD1, PLOD2, PLOD3, PLPP3, PLPPR4, PLS3, PLSCR3, PLTP, PLXNA1, PLXNA2, PLXNA3, PLXNA4, PLXNB2, PLXNB3, PMPCA, PMPCB, PMVK, PNKP, PNP, PNPO, POLR1A, POLR1B, POLR1C, POLR2A, POLR2B, POLR2C, POLR2H, POP1, POR, PPA1, PPAT, PPFIA1, PPFIBP1, PPIA, PPIB, PPID, PPIH, PPIL3, PPME1, PPOX, PPP1CA, PPP1CB, PPP1CC, PPP1R16A, PPP1R7, PPP2CA, PPP2CB, PPP2R1A, PPP2R2A, PPP2R5E, PPP6C, PPP6R3, PPT1, PRCP, PRDX1, PRDX2, PRDX4, PRDX5, PRDX6, PREP, PREPL, PREX1, PRKAA1, PRKAB1, PRKAB2, PRKAG1, PRKAG2, PRKAR1A, PRKAR2A, PRKCA, PRKCSH, PRKDC, PRKG1, PRKRA, PRMT1, PRMT5, PRNP, PROCR, PROS1, PRPF19, PRPF31, PRPF4, PRPF6, PRPF8, PRPS1, PRPS2, PRPSAP1, PRPSAP2, PRRC1, PRSS23, PSAP, PSAT1, PSD3, PSEN1, PSMA1, PSMA2, PSMA3, PSMA4, PSMA5, PSMA6, PSMA7, PSMB1, PSMB10, PSMB2, PSMB3, PSMB4, PSMB5, PSMB6, PSMB7, PSMB8, PSMB9, PSMC1, PSMC2, PSMC3, PSMC4, PSMC5, PSMC6, PSMD1, PSMD10, PSMD11, PSMD12, PSMD13, PSMD14, PSMD2, PSMD3, PSMD4, PSMD5, PSMD6, PSMD7, PSMD8, PSMD9, PSME1, PSME2, PSME3, PSME4, PSMG2, PTAR1, PTBP1, PTGES2, PTGES3, PTGFRN, PTGR1, PTK7, PTN, PTP4A1, PTP4A2, PTPN1, PTPN11, PTPN12, PTPN23, PTPN3, PTPRA, PTPRE, PTPRF, PTPRG, PTPRJ, PTPRK, PTPRM, PTTG1IP, PTX3, PUM3, PURA, PURB, PUS1, PVR, PXN, PYCR2, PYCR3, PYGB, PYGL, QDPR, QPCT, QSOX1, QSOX2, QTRT1, QTRT2, RAB10, RAB11B, RAB12, RAB13, RAB14, RAB18, RAB1A, RAB20, RAB21, RAB22A, RAB23, RAB27A, RAB27B, RAB31, RAB32, RAB34, RAB35, RAB39A, RAB39B, RAB3A, RAB3B, RAB3D, RAB3GAP1, RAB3GAP2, RAB4B, RAB5A, RAB5B, RAB5C, RAB6A, RAB7A, RAB8A, RAB8B, RAB9A, RABAC1, RABEP2, RABIF, RABL3, RAC2, RACGAP1, RACK1, RAD23B, RAD50, RAE1, RAF1, RAI14, RALA, RALB, RALY, RAN, RANBP1, RANGAP1, RAP1A, RAP1B, RAP1GDS1, RAP2A, RAP2B, RARS1, RASA1, RASA2, RASA3, RBM14, RBX1, RCC1, RCC2, RCL1, RCN1, RCN2, RDH11, RDH14, RDX, RECK, RECQL, REEP5, RELA, RELL1, REPIN1, RER1, RFC2, RFTN1, RFTN2, RGS12, RGS20, RHBDF1, RHBDF2, RHEB, RHOA, RHOB, RHOC, RHOG, RHOQ, RIC8A, RICTOR, RIN1, RIPOR1, RIT1, RND3, RNF11, RNF128, RNF213, RNH1, RO60, ROBO1, ROCK1, RP2, RPA1, RPA2, RPF2, RPL10A, RPL11, RPL12, RPL13, RPL13A, RPL14, RPL15, RPL17, RPL18, RPL18A, RPL19, RPL21, RPL23, RPL23A, RPL24, RPL26, RPL27, RPL27A, RPL28, RPL29, RPL3, RPL30, RPL32, RPL34, RPL35, RPL35A, RPL36, RPL38, RPL4, RPL5, RPL6, RPL7, RPL7A, RPL8, RPL9, RPLP1, RPLP2, RPN1, RPS10, RPS11, RPS12, RPS13, RPS14, RPS15, RPS15A, RPS16, RPS18, RPS19, RPS2, RPS20, RPS23, RPS24, RPS27, RPS27A, RPS27L, RPS28, RPS3, RPS3A, RPS4X, RPS5, RPS6, RPS6KA3, RPS7, RPS8, RPS9, RRAD, RRAS, RRAS2, RRBP1, RRM1, RRP12, RRP9, RSL1D1, RSPRY1, RSU1, RTCA, RTCB, RTN1, RTN4, RTN4IP1, RTN4RL2, RTRAF, RUFY1, RUFY3, RUVBL1, RUVBL2, S100A10, S100A11, S100A13, S100A16, S100A6, S1PR2, SACM1L, SAFB2, SAMHD1, SAR1A, SARM1, SBDS, SBF1, SBSN, SCAMP1, SCAMP2, SCAMP3, SCAMP4, SCARB1, SCARB2, SCCPDH, SCPEP1, SCRIB, SCRN1, SCRN2, SCYL1, SDC1, SDC2, SDC4, SDCBP, SDF2, SDHA, SDSL, SEC13, SEC16A, SEC22B, SEC23A, SEC23B, SEC23IP, SEC24A, SEC24B, SEC24C, SEC24D, SEC31A, SEH1L, SEMA3C, SEMA4B, SEMA5A, SEMA7A, SERINC1, SERINC3, SERINC5, SERPINB1, SERPINB2, SERPINB6, SERPINB8, SERPINE1, SERPINE2, SERPINH1, SESN2, SEZ6L2, SF3B1, SF3B2, SF3B3, SF3B5, SF3B6, SFN, SFPQ, SH3BGRL, SH3BGRL3, SH3BP4, SH3GL1, SH3GLB1, SH3GLB2, SH3KBP1, SH3PXD2B, SHB, SHC1, SHMT1, SHMT2, SIGLEC15, SKIC8, SKP1, SLC12A2, SLC12A4, SLC16A1, SLC16A2, SLC16A3, SLC16A7, SLC19A1, SLC1A1, SLC1A3, SLC1A4, SLC1A5, SLC20A1, SLC20A2, SLC22A23, SLC22A4, SLC23A2, SLC26A2, SLC26A6, SLC29A1, SLC2A1, SLC30A1, SLC30A7, SLC35B2, SLC35E1, SLC35F6, SLC38A1, SLC38A2, SLC39A10, SLC39A14, SLC39A6, SLC3A2, SLC43A3, SLC44A1, SLC4A2, SLC4A7, SLC4A8, SLC5A3, SLC5A6, SLC6A15, SLC6A6, SLC6A8, SLC6A9, SLC7A1, SLC7A11, SLC7A5, SLC7A6, SLC9A1, SLC9A6, SLCO3A1, SLCO4A1, SLFN5, SLITRK2, SLITRK5, SLK, SLTM, SMARCC2, SMC2, SMC4, SMOC1, SMS, SNAP23, SNAP25, SNAP29, SND1, SNF8, SNRNP200, SNRNP70, SNRPA1, SNRPB2, SNRPC, SNRPD1, SNRPD2, SNRPD3, SNTB1, SNTB2, SNX1, SNX12, SNX17, SNX18, SNX2, SNX21, SNX27, SNX3, SNX33, SNX4, SNX5, SNX6, SNX7, SNX9, SOD1, SOD2, SORD, SPAG1, SPARC, SPART, SPAST, SPNS1, SPPL2A, SPPL2B, SPR, SPRY2, SPRYD3, SPTAN1, SPTBN1, SQOR, SQSTM1, SRC, SRGAP1, SRGAP2, SRGN, SRI, SRM, SRP14, SRP54, SRP68, SRP72, SRP9, SRPRA, SRPX, SRPX2, SRRT, SRSF1, SRSF3, SSBP1, SSC5D, ST3GAL1, STAM, STAM2, STAMBP, STAT1, STAT2, STAT3, STC1, STEAP1, STEAP2, STEAP3, STIP1, STK10, STK11, STK24, STK26, STK39, STK4, STMN1, STOM, STON2, STRADB, STRAP, STUB1, STX12, STX2, STX4, STX7, STX8, STXBP1, STXBP3, STXBP6, SUCLA2, SUCLG1, SUCLG2, SURF4, SV2A, SVIP, SWAP70, SYNCRIP, SYPL1, SYT11, SYTL2, SYTL4, TAGLN2, TALDO1, TANC1, TANC2, TAOK1, TAOK3, TARDBP, TARS1, TARS2, TAX1BP3, TBC1D10A, TBC1D10B, TBC1D15, TBC1D8B, TBC1D9B, TBCA, TBCB, TBCC, TBCD, TBK1, TBXA2R, TCAF1, TCAF2, TCP1, TELO2, TENM1, TENM2, TENM4, TEP1, TFG, TFPI, TFPI2, TFRC, TGFB1, TGFBI, TGFBR2, TGM2, TGOLN2, THBS2, THBS3, THUMPD3, TIGAR, TIMM44, TIMP1, TIMP2, TIMP3, TJP1, TJP2, TKT, TLN1, TLN2, TM9SF2, TM9SF3, TM9SF4, TMBIM1, TMED1, TMED10, TMED2, TMED4, TMED9, TMEM100, TMEM106B, TMEM109, TMEM119, TMEM132A, TMEM222, TMEM237, TMEM33, TMEM51, TMEM59, TMEM63B, TMEM67, TMEM9B, TMSB10, TMX1, TNC, TNFAIP2, TNFAIP6, TNFAIP8, TNFRSF10B, TNFSF9, TNPO1, TNPO2, TNPO3, TNS2, TNXB, TOLLIP, TOM1, TOM1L1, TOM1L2, TOMM34, TOP1, TOR1B, TP53BP1, TP53RK, TPBG, TPD52L2, TPI1, TPM3, TPM4, TPP1, TPT1, TRAPPC1, TRAPPC11, TRAPPC3, TRAPPC5, TRAPPC8, TREM1, TRIM25, TRIM28, TRIM32, TRIM47, TRIM56, TRIO, TRIOBP, TRIP10, TRIP11, TRIP12, TRIP13, TRMT10C, TRMT112, TRMT5, TRMT61A, TRPM4, TRPT1, TSFM, TSG101, TSLIG3A, TSLIG3B, TSN, TSNAX, TSPAN14, TSPAN3, TSPAN4, TSPAN5, TSPAN6, TSPAN9, TSR1, TST, TTC7A, TTC7B, TTI1, TTLL12, TTN, TTYH3, TUBA4A, TUBB, TUBB3, TUBB4B, TUBB6, TUBGCP2, TUBGCP3, TUBGCP4, TUBGCP5, TUBGCP6, TUFM, TULP3, TUT7, TWF1, TWF2, TXN, TXNDC17, TXNL1, TXNRD1, TYK2, UAP1, UAP1L1, UBA1, UBA2, UBA5, UBA6, UBE2L3, UBE2M, UBE2O, UBE2V2, UBE2Z, UBE3C, UBE4B, UBL3, UBQLN1, UBR4, UBTD1, UBTD2, UBXN1, UBXN6, UCHL1, UCHL3, UEVLD, UFD1, UFL1, UFM1, UGDH, UGGT1, UGGT2, UGP2, UMPS, UNC45A, UNC5B, UPF1, UQCRC2, UROD, USO1, USP14, USP15, USP24, USP4, USP47, USP5, USP6NL, USP7, USP8, UTRN, UXS1, VAC14, VAMP2, VAMP3, VAMP5, VAMP7, VANGL1, VAPB, VARS1, VASP, VAT1, VAT1L, VCAN, VCL, VCP, VEPH1, VGF, VIM, VLDLR, VNN1, VPS11, VPS13A, VPS13C, VPS16, VPS18, VPS25, VPS26A, VPS28, VPS29, VPS33A, VPS35, VPS35L, VPS36, VPS37B, VPS37C, VPS41, VPS45, VPS4A, VPS4B, VPS50, VPS51, VTA1, VTI1A, WARS1, WASF2, WASF3, WASHC4, WASHC5, WASL, WBP2, WDFY1, WDR1, WDR11, WDR20, WDR26, WDR37, WDR44, WDR48, WDR6, WDR77, WDR81, WDR82, WDR87, WNT5A, WNT7B, WWP1, WWP2, XAB2, XPNPEP1, XPO1, XPO5, XPO7, XPOT, XRCC5, XRCC6, XYLT1, YARS1, YBX1, YBX3, YES1, YIPF3, YIPF5, YIPF6, YKT6, YWHAB, YWHAE, YWHAG, YWHAH, YWHAQ, YWHAZ, ZC3HAV1, ZDHHC14, ZDHHC20, ZDHHC5, ZDHHC8, ZFPL1, ZW10, ZYX, ZZEF1
